Paper: PMC8084981
Source: Rummagene, which extracts columns of genes from supplementary tables. Genes are given as human symbols even where the study used another organism, and not in the table's order.

Column: v1.xml-Table_1-Neuro_Level_of_Injury
Genes (6): C3, C4A, C5, CD2, CD4, SLC25A5
